Source: Rummagene, which extracts columns of genes from supplementary tables. Genes are given as human symbols even where the study used another organism, and not in the table's order.

Genes (27): RAB8A, SDC1, PAF1, BCORL1, EEF1D, NCKAP5L, POLR2F, OTOF, MPV17L, BICC1, BRD2, NFE2L2, DROSHA, SNX14, SNAPC3, DCTN2, RAD18, MALT1, RXRA, ANKRD30BL, MAOA, HACD2, FAABTP, IGF2, ZNF217, FGFR3, DCAF16
Column: ncomms10127-s4.xlsx-wt-vs-R130C-finalID
Caption: Supplementary Data Set 3Wt-vs-R130C

Genes (28): BRD2, FAABTP, SNX14, MPV17L, SDC1, BICC1, MARCKS, DROSHA, PAF1, OTOF, EEF1D, HACD2, NCKAP5L, ZNF217, RAB8A, NFE2L2, MAOA, DCTN2, ANKRD30BL, DCAF16, IGF2, BCORL1, RXRA, MALT1, RAD18, SNAPC3, POLR2F, FGFR3
Column: ncomms10127-s4.xlsx-wt-vs-R130C-Name
Caption: Supplementary Data Set 3Wt-vs-R130C

Genes (774): HNRNPDL, PRKDC, KRR1, TAGLN2, CANX, DDX47, RBM26, CNOT4, PATZ1, CFL1, HNRNPH1, RPN1, PNO1, ACIN1, KPNA2, MRPS35, WBP11, LARP1B, DHX57, TIAL1, DHX8, COA6, MRPS30, UBE2L3, LUC7L, U2AF1, PHF3, MRPL41, RBMS1, TRMT1L, TCOF1, TMPO, FASTKD5, CACYBP, RDX, DUSP9, MRPL1, ENO1, RPS10, STAU1, TECR, RAVER1, UNK, NOP58, NMT1, EIF4G1, LAS1L, RRBP1, PCBP4, PFN1, RPL35, ZC3H7B, PARP12, STX7, SCAF8, KRI1, NTPCR, IGF2BP2, SFPQ, SSBP1, NOSIP, HNRNPR, SUPV3L1, MSI2, ILF2, XPO5, REXO4, NAP1L4, RPL14, PEBP1, DHX36, MRPL39, ATP5F1A, FKBP4, SSR1, NAT10, ERI3, RPS23, SURF6, HSPA8, NUP42, HMGB2, RPL27A, FLNB, FUBP1, GTPBP4, MRPS10, XRCC6, NOP2, CASC3, TOP3B, EIF3H, NSA2, DDX24, DDX54, RBMX, YTHDC2, CPSF7, RNF10, XRN2, DYNC2H1, VIL1, RBFOX2, TRMT2A, MRPS18C, RRP1B, EIF3E, HNRNPA2B1, ISG20L2, EIF4ENIF1, SARNP, LMF2, HSPD1, PRKRA, RBPMS, PPIE, HSP90B1, LRRC59, RBM14, SMG1, KHDRBS1, PUS7, MYH9, ATXN2, LRRC47, HNRNPA0, TOP2A, API5, RBM33, RPS14, PPHLN1, TSR1, CALD1, SDAD1, EIF3B, GPATCH4, DDX5, HNRNPD, ANXA2, BYSL, HNRNPK, PDAP1, RPL31, SPTBN5, RPS27, BICC1, RPL7, MRTO4, G3BP1, STRAP, HSP90AA1, FLNA, SAFB2, MKI67, DDX56, SNRPA, AKAP8, MRPL11, EIF3D, SPATS2L, GEMIN5, RPS11, BZW2, SEC61B, ASCC3, HNRNPUL1, SRPK1, PURA, CNOT1, CPSF4, WDR43, TIA1, P4HB, FASTKD4, EIF1B, ZC3HAV1, MFAP1, HELZ, POP1, HSPA5, MEX3C, FEN1, SUGP1, BAG4, ZC3H11A, DDX50, HNRNPCL1, TRMT10A, PEG10, ZFR, EIF2S2, NOLC1, UBE2O, GCN1, EPS8L3, YTHDF2, RPS28, STRBP, RRP36, XRN1, LLPH, RBM12B, CCDC47, DHCR7, GRSF1, MCRIP2, APEX1, ZCCHC9, UBAP2L, NOL7, IGF2BP3, PRMT1, PTDSS1, DCAF13, MAK16, CYCS, NUCLEOLIN, ZNFX1, YLPM1, EPB41L2, TLN1, TMA16, SRSF6, LARP7, PAICS, UPF3B, SND1, BCLAF1, DUS3L, PABPC1L, TMED10, TRMT10C, EIF5B, PPIF, PKM, RBM38, CPEB3, DDX19A, CSE1L, RPL6, CCT6A, RBM19, KHDRBS3, USP36, MRPL37, SNRPG, POLR2B, ISY1, ZFP36L2, FKBP3, ATP2A2, RPS3, CHERP, MGST1, RPL3, PTCD2, PPIL4, SUB1, TRIM71, AKAP1, RBM3, FUS, CHTOP, NUFIP2, CCDC86, FNDC3A, WDR33, LIN28B, ALDOA, WDR75, AFP, TSNAX, NOP16, SUMO2, RPL5, RBM15, FASTKD1, RBM22, ELAVL1, SYNE1, RBM24, NSUN2, RPS8, EWSR1, DLD, SRSF4, EIF4G2, PRRC2A, MEX3D, RC3H1, CELF1, CAST, DDX27, CCT4, EIF3J, DAZAP1, RPL30, RBM5, USP10, EIF4A1, BMS1, PRPF3, FBL, RPL32, PNN, SSRP1, RPS7, RBM34, IFIT5, PA2G4, LARP4B, SRSF3, ZCCHC8, RPS20, PC, PES1, HNRNPM, ZRANB2, SEC61A1, PAIP1, TRA2A, SAFB, NAP1L1, AGO2, HDLBP, PHF10, YBX3, SCAF11, ZC3H8, IGF2BP1, MRPS23, PABPN1, GGCT, ANKRD17, MRPS11, EDC4, PAFAH1B3, HNRNPLL, MTHFSD, FN1, FASTKD2, UTP3, PHF5A, NXF1, RPL19, AKAP8L, G3BP2, SNRNP70, ZNF638, HNRNPUL2, RBM4B, LARP1, EIF4G3, ATP5F1B, C12orf43, SERBP1, FYTTD1, RPL18, TOP1, GOLGA4, MRPS7, CAND1, DEK, CPSF6, MPHOSPH10, MSI1, NOL8, SRRT, PARP1, NOL6, SUPT5H, SRPRA, PRKAR2A, RRP8, RPL22, EIF3G, SRP72, AQR, MDH2, DZIP3, MBNL3, ILF3, RPS19, SF3B6, RALY, SRFBP1, ACO1, PTBP1, RPS15, PELP1, DDX49, TRIM56, RPL8, SF3A1, PGRMC1, LGALS3, PTBP3, A1CF, ETF1, FXR2, DDX60L, ZC3H7A, UTP15, CDV3, CNN3, CSTF2, F11R, TCERG1, TRNAU1AP, CSDE1, PDIA3, HSPE1, POLRMT, RRP12, DDX10, CAPRIN1, SRSF9, PTCD3, PTBP2, ERAL1, DNTTIP2, MRPL13, FADS2, FAM120A, NPM1, RPL17-C18orf32, EIF3A, PAWR, RPL13, PPIG, POLR1G, IPO5, HSP90AB1, FAU, RPL23A, EIF5, ZC3H14, HMGB1, RPL27, QKI, SAMD4B, MTIF2, R3HDM1, RPS19BP1, U2AF2, RBMS3, SECISBP2L, LSM3, UBAP2, YTHDF3, MRPL3, FARSB, SON, NUDT21, EEF1A1, RPS15A, CCT3, PCBP2, VCP, RTCB, SNU13, RPF1, KHSRP, SF3B4, PATL1, CNOT9, TACO1, HNRNPL, MRPL15, PSPC1, RSL1D1, BTF3, EMG1, PRPF8, LRP1, NOL11, STAU2, YARS1, RPL15, TNRC6A, EFTUD2, EIF2S1, RPL21, SUGP2, NCBP3, MRPL42, ATXN2L, GAR1, TDRD3, TSLIG3A, RBM6, NIP7, MRPS5, EIF3L, TPD52L2, TXN, LSM14A, RBM12, FNDC3B, HSPA9, SPATS2, SF3B1, PABPC1, RSL24D1, KTN1, RBMXL1, SRRM2, FUBP3, RPL13A, ZC3H18, RPL10A, DHX29, LSM1, CLTC, ESRP2, SRSF2, NOC3L, RRP7A, RBM47, RPL23, EIF4B, ZNF326, C1orf35, BZW1, MRPL4, PABPC4L, RPL11, NOP56, PABPC4, ZC3H4, CNN2, CSTF2T, HNRNPC, PUF60, SBDS, ABT1, TRUB1, RBM4, MOV10, CRKL, NPM3, EIF4H, SPOUT1, SF3B2, HNRNPH3, RPL12, SAP18, DDX51, SRSF7, ALKBH5, RPL18A, HABP4, PRPF31, DUSP11, DDX18, PRRC2C, MARF1, SEC63, DIMT1, RBM39, DHX9, PSMB1, NOP9, NKRF, RPLP0, HSD17B10, NARS1, RBM42, EIF4A3, UTP18, LARP4, MATR3, PUS1, RBM28, MRPL28, CTTN, ADAR, POLR2A, APOB, NSUN5, FIP1L1, UTP14A, KIF1C, MTREX, NOM1, SNRPD2, CEBPZ, SLC25A5, SRSF5, GNL3L, NOC4L, FTSJ3, SECISBP2, DDX42, HNRNPA3, LDHA, CS, NOC2L, NQO1, CCDC9, SPTAN1, RBM27, WDR3, HUWE1, GIGYF2, HMGB3, RCC2, RACK1, RBM25, EEF2, SUMO1, DDX17, NHP2, MTPAP, SPTBN1, TFB2M, PRDX1, NONO, GANAB, BRIX1, ZNF598, DARS2, NOP14, EIF4E, URB2, RAN, SCAMP2, MRPL44, SRSF1, C11orf68, SPEN, RPF2, CALR, RPL37A, TMEM214, PPIB, MRPS9, LSM8, NMD3, EBP, RBMS2, POLDIP3, FAM120C, HELZ2, YBX1, SUCLG1, CIRBP, DDX39A, FASN, CNBP, RPL7L1, PNPT1, SARS1, YBX2, MYBBP1A, HNRNPH2, TNPO1, MAPRE1, RPS12, TRUB2, MRM3, PURB, MTDH, SYNCRIP, SRP14, RRP1, RPL7A, ATP1A1, RPS16, CCAR1, AARS1, HNRNPAB, RPS24, SF3A2, RPS13, PRDX3, IREB2, OLA1, SRRM1, SLIRP, EBNA1BP2, TNRC6B, THRAP3, NAA15, RPL4, TRIM25, PUM2, LUC7L2, RC3H2, CCDC124, CPEB4, XRCC5, CELF2, KPNB1, RPS26, SSB, PCBP1, RPS2, DDX21, RRS1, ZCRB1, RRP15, DDX43, FXR1, ZC3H10, RPS25, RTRAF, RPL29, CHD2, NIFK, TUT7, MKRN2, PWP2, SF3A3, MEX3A, SF1, DDX1, TXNDC5, HDGF, YWHAE, EDF1, ESF1, RPS9, PPIA, CMSS1, SLTM, RPS6, GNL2, HNRNPF, PCBP3, IDH1, RBM45, HNRNPU, TARDBP, TRA2B, HEATR1, RPRD2, LSM14B, RTN4, IPO4, RPL28, LRPPRC, YTHDF1, EIF4A2, SMNDC1, R3HDM2, EXOSC2, CCAR2, DHX15, URB1, RPL24, THUMPD1, TUFM, GSTP1, RPS5, SUPT6H, ALYREF, CKAP4, ZC3H15, ELAC2, DDX6, GLRX3, MAP4, RBM10, PYM1, OTUD4, RPS3A, MKRN3, MRPS31, EIF2D, UPF1, UTP20, AHNAK, TUT4
Column: ncomms10127-s3.xlsx-human_interactomes-Supplementary_data_2
Caption: Supplementary Data Set 2Human Interactomes

Genes (781): RTCB, RBMX, HMGB3, RBM38, PGRMC1, SERBP1, COA6, EPS8L3, CASC3, DDX6, CSTF2T, POLDIP3, VCP, CPSF7, PUF60, DDX17, LDHA, TARDBP, BMS1, SRSF9, DHX15, NUDT21, NAP1L1, SYNE1, MTHFSD, FXR2, FKBP3, ZRANB2, SUPT5H, EIF3J, NCBP3, RPS11, SF3A3, RPL18A, NUFIP2, RBM24, ZC3H8, PFN1, SRSF4, BCLAF1, HSP90B1, ATP5F1A, PKM, MKRN2, RBM12, PRKRA, CNOT4, RPL35, EIF4G1, USP10, CAND1, PDAP1, ATP2A2, PRPF31, NXF1, LSM14B, SF3B6, MFAP1, STX7, LRRC59, BAG4, RACK1, UNK, NOP16, SPATS2L, RPL21, NOLC1, MARF1, SLC25A5, AKAP1, EIF4B, GLRX3, AARS1, CELF2, YWHAE, TUFM, R3HDM1, FLNA, EIF1B, RPS24, PPIA, MRPS30, ISY1, RPS3, RPS13, HSD17B10, PRPF3, HELZ2, EIF3B, BTF3, MRPL3, HABP4, RPL5, RBM45, PTCD3, RRP1, HNRNPL, DDX27, HNRNPCL1, NOL7, PURB, CCT6A, UBE2O, YTHDF2, CSE1L, PPIB, SAMD4B, DDX54, MRM3, DHCR7, PABPC1, IDH1, EMG1, RSL24D1, ZC3H11A, SNU13, MRPL28, UTP18, SRRM2, SUGP2, NUP42, DDX47, SECISBP2, TSLIG3A, RPL30, MRPS23, TRIM71, IGF2BP3, YBX1, MAK16, PCBP4, TIA1, RDX, U2AF1, RPL13A, URB1, ALDOA, DDX5, RRBP1, NOP14, RPL13, ZC3H15, SPTBN1, HSPA8, CTTN, HNRNPM, ENO1, CANX, HMGB1, TIAL1, WBP11, CAPRIN1, NIP7, LGALS3, SLTM, RPS16, PYM1, GPATCH4, SPEN, LARP1, RBM34, DHX29, MTIF2, RPL6, PWP2, ZNFX1, RAN, CHTOP, NPM3, UPF1, TRUB1, CPEB3, GTPBP4, PA2G4, HNRNPUL1, ZCCHC8, SF3B2, CFL1, PPIG, AKAP8, LRP1, RALY, ERI3, EIF2S2, SMG1, MRPL41, WDR75, HNRNPAB, MKRN3, MOV10, TRA2A, HSPA5, RBM22, HDGF, ACO1, NOC3L, ELAVL1, RPL19, DEK, SAFB, RPL31, RRS1, EIF3D, SF3A1, LSM1, EIF3E, DHX9, NMD3, NSUN5, THUMPD1, MRPL11, TFB2M, SMNDC1, UTP3, RBM15B, WDR43, ZC3H18, EXOSC2, A1CF, MRPL39, NOC4L, DDX60L, XRN2, YTHDC2, CYCS, RBM27, RPS25, TAF15, ABT1, TNRC6A, PC, RRP7A, KHDRBS3, RRP1B, ZC3H4, PTBP3, FUS, DUS3L, YLPM1, ILF3, ZC3H10, MRPS35, NOL6, LARP4, RBMS3, GOLGA4, DZIP3, QKI, HELZ, PHF10, YBX3, SNRPA, SNRPD2, PCBP2, FIP1L1, RPS28, ZC3H7A, EIF4H, NIFK, RPL3, POLR2A, IGF2BP1, UTP20, ZC3HAV1, SUCLG1, SRPRA, BICC1, EIF3A, DNTTIP2, NMT1, EBP, MRPL44, PUM2, CAST, NOSIP, SRSF1, DDX49, HSPD1, SEC61B, FARSB, FNDC3A, RBM15, RPS27, TXNDC5, BZW2, GRSF1, AQR, TRIM25, RPF1, POLR2B, TPD52L2, FEN1, CCT3, TOP3B, PABPN1, RBM3, BYSL, SSB, RPL10A, NUCLEOLIN, ZC3H14, RBM28, PPIF, NARS1, EIF4A1, RPL7L1, ISG20L2, ERAL1, YTHDF3, SAP18, PAWR, SECISBP2L, TOP2A, TNRC6B, IREB2, NHP2, RPRD2, NSA2, RPL11, ATXN2L, RPL27A, IGF2BP2, GEMIN5, EIF4A3, SRRM1, CNN2, CCDC9, RPS19BP1, CIRBP, NQO1, TRIM56, RPL17-C18orf32, ZCCHC9, PTDSS1, HNRNPA2B1, KPNB1, LRPPRC, PARP12, UTP15, PSMB1, CCDC124, DLD, AGO2, RPL29, UBE2L3, EDF1, IPO4, RPS15A, RTN4, F11R, RPS2, RPLP0, PABPC1L, DDX1, FUBP3, CCAR1, PRDX1, NOM1, R3HDM2, FASN, SUMO2, LLPH, CPSF6, DCAF13, PRKAR2A, RPS5, SUB1, PTBP2, FKBP4, POP1, MRPL45, RBM26, RNF10, P4HB, HNRNPLL, LARP1B, RPF2, ZFP36L2, LSM3, SBDS, HUWE1, LIN28B, RPL12, HSP90AA1, PNN, DUSP9, PEBP1, MRPL13, LARP7, MAPRE1, DDX24, POLR1G, RRP8, PAFAH1B3, RPS12, FAM120A, TMED10, RBMS2, RPL27, RPS14, RPL22, SPTBN5, DIMT1, DDX18, RBM5, DDX10, GANAB, RPL7A, SNRPG, SRFBP1, FN1, FASTKD2, PABPC4, HSP90AB1, CELF1, RPS8, DDX56, RPS15, TRMT2A, CCDC47, PDIA3, CLTC, MTDH, FASTKD5, CPEB4, NOP2, SRSF5, EIF4G2, DHX8, RPL23, ESF1, RPL7, FUBP1, PSPC1, CPSF4, RBM4B, SSR1, MCRIP2, EIF2D, RRP12, MRPL15, MAP4, EEF1A1, RPS10, HNRNPK, DYNC2H1, G3BP2, TRA2B, EIF4E, DDX51, BZW1, MSI2, DDX39A, MRPS9, RSL1D1, PRRC2C, ACIN1, HDLBP, PRRC2A, FASTKD1, PATL1, SF1, RBM10, CCT4, ZC3H7B, LRRC47, RPS9, HNRNPUL2, NOL11, URB2, XRN1, API5, MRPS10, HNRNPDL, RPL8, ADAR, ELAC2, CALR, SPOUT1, RBM33, PAIP1, ZFR, SF3B4, RPL28, YBX2, SF3A2, ATP5F1B, SRSF6, MRPL42, NOC2L, C12orf43, YARS1, FLNB, SUGP1, TMPO, TAGLN2, CDV3, CKAP4, SSBP1, TSNAX, GIGYF2, FNDC3B, RBM47, ILF2, RPS26, REXO4, PHF5A, RPL32, HNRNPF, GSTP1, SEC61A1, C1orf35, LUC7L, EEF2, G3BP1, STRAP, KPNA2, SPTAN1, BRIX1, TXN, PPIE, LARP4B, TACO1, TMA16, PNO1, SCAMP2, MRPS18C, HNRNPH1, XRCC5, GAR1, ETF1, PTBP1, EWSR1, KIF1C, DAZAP1, CMSS1, RBM4, ZCRB1, ATXN2, MRPS7, ANXA2, TSR1, THRAP3, NAA15, FAM120C, HNRNPC, PRRC2B, SRP14, MEX3C, ZNF598, PELP1, HNRNPR, USP36, CSTF2, SDAD1, STRBP, MYH9, TMEM214, RAVER1, SYNCRIP, SURF6, RBMXL1, RPS3A, EFTUD2, ALKBH5, EIF5, CNOT1, EIF3L, DDX50, MSI1, TRMT10C, MYBBP1A, IPO5, NSUN2, RRP15, RCC2, DHX36, CHERP, FBL, TRNAU1AP, SRSF2, CCDC86, U2AF2, MRPL37, SEC63, PRMT1, EIF4A2, HEATR1, XRCC6, PTCD2, RBM42, LAS1L, RBM8A, RPN1, HNRNPH3, TLN1, HMGB2, ZNF326, EDC4, GGCT, PES1, AATF, PATZ1, EBNA1BP2, ASCC3, SND1, RBM19, KRI1, WDR33, FMC1-LUC7L2, ALYREF, FTSJ3, PUS1, CNBP, TDRD3, TRMT1L, CCAR2, HNRNPD, UPF3B, MDH2, NOP56, NOP9, NONO, NPM1, FXR1, PABPC4L, PCBP3, PPHLN1, PRPF8, MRPL1, YTHDF1, MGST1, NTPCR, RC3H2, TOP1, RPS19, RPL15, PURA, HNRNPU, TUT7, WDR3, POLRMT, ANKRD17, MRPS11, DDX52, CSDE1, SF3B1, EIF3G, SUPT6H, PRDX3, DDX19A, MPHOSPH10, UBAP2L, CNN3, DARS2, C11orf68, SRRT, TNPO1, SUPV3L1, RPL18, RBM39, DDX43, HNRNPA3, AKAP8L, HNRNPA0, RBPMS, AFP, RBM25, RC3H1, SUMO1, SRSF7, LSM14A, NOP58, MTREX, DHX57, RBFOX2, RBM14, NAA38, CEBPZ, SSRP1, SFPQ, ZNF638, HSPE1, RPS23, RPL14, RBMS1, LMF2, NAP1L4, PPIL4, RPS6, CRKL, GNL2, VIL1, UTP14A, RBM12B, APEX1, FAU, STAU2, MEX3D, DUSP11, EIF4G3, IFIT5, SON, SRSF3, TUT4, EIF5B, TCOF1, UBAP2, SAFB2, MATR3, ZCCHC3, CNOT9, NOL8, FASTKD4, TCERG1, SNRNP70, PCBP1, DDX42, MRPS31, EPB41L2, MEX3A, MRTO4, ATP1A1, KRR1, XPO5, SPATS2, ESRP2, MKI67, SLIRP, HSPA9, PARP1, CACYBP, FYTTD1, PEG10, MTPAP, RPS20, RPL24, KHSRP, GCN1, RBM6, PNPT1, HNRNPH2, KTN1, PAICS, RTRAF, CS, PRKDC, EIF3H, TRUB2, RPL23A, STAU1, DDX21, OLA1, SRP72, NKRF, CALD1, SCAF8, EIF4ENIF1, NAT10, APOB, PUS7, GNL3L, OTUD4, EIF2S1, TECR, TRMT10A, FADS2, MRPS5, MBNL3, SRPK1, SCAF11, CHD2, SARNP, RPL4, KHDRBS1, PHF3, AHNAK, RPS7, RPL37A, MRPL4, RRP36
Column: ncomms10127-s3.xlsx-human_interactomes-Unnamed_1
Caption: Supplementary Data Set 2Human Interactomes

Genes (1189): MRPL11, IGF2BP2, ERI3, TCOF1, PUM2, DCD, RPF1, RPS7, RPL12, EXOSC10, KMT2C, MBNL3, LMF2, SNRNP40, SF3A1, DHX36, SF3A3, POLR1G, DDX28, PAIP1, FLNB, NMD3, SF3A2, PARP1, ALDH6A1, DIDO1, NOC4L, MAK16, DDX27, MECP2, MYH9, SF3B4, SRSF5, RPL30, RPS4X, RRS1, RPRD2, PSIP1, RPSA, FNDC3B, RPS25, MRPS11, ZNF638, NOL10, NOSIP, MRPL42, PTBP3, OTUD4, AHNAK, RPP25L, TMSB4X, MRPL44, SNRPD2, NSA2, RPS5, RPL23, MRPS5, UBE2I, BUD13, EIF3L, TPT1, YWHAG, EIF4A1, CS, H1-5, AQR, PPIF, MTDH, RPL4, KYAT3, RRP8, CNOT9, NAA15, ZFC3H1, SPATS2, WDR46, RBM27, RRP36, DHCR7, ARCN1, APOBEC3B, HNRNPA1, CCDC137, FBL, ZRANB2, NOC3L, TRIM71, MKRN1, SRP19, LGALS3, LUC7L, MTO1, SSBP1, HNRNPD, RIDA, RPL3, BYSL, DDX60L, STXBP1, SRSF3, TRIP6, SAMSN1, MRPS14, ALDH18A1, YTHDC2, EDF1, TIAL1, RPL6, RPS2, UBAP2L, DNAJC21, PRRC2C, PHF5A, MRPL3, HNRNPUL1, NOA1, HSPA8, SRRM1, CAPRIN1, HNRNPUL2, NARS1, MAP4, RPL31, EPS8L3, BZW1, TRA2A, CNOT1, RTCA, RBPMS, SORBS2, WDR75, UBA1, UTP14A, CSTF2, VCP, CORO1A, MAGOH, MRPS35, TWF2, HDGF, SART1, ZNF598, PRPF8, SRRT, RPL7, EIF5, ZNF326, RSRC2, RPL7A, APEH, TRIM28, ZNF207, LAS1L, XRCC5, CSTF3, ZCCHC9, EXOSC9, ALDOA, RPS19, IPO4, RPLP0, API5, PNPT1, EIF3E, CDV3, AKAP8, HNRNPH2, DDX3X, MRPS30, SRFBP1, CDK13, H1-10, BCCIP, RTRAF, SPTBN1, FUBP3, NAP1L4, PTRH1, FLYWCH2, SEC63, CAVIN1, CNBP, RRP1, DHX34, MATR3, URB1, UTP25, NUFIP2, CELF1, KCTD12, GTPBP10, RTN4, APEX1, PTPN1, PAWR, RTF1, MRPL13, PSMB1, DHX33, YTHDF3, SF3B6, RPL10A, ZFP36L1, EIF4E, STX7, GNL2, RRBP1, SSRP1, DDX56, DDX10, EIF5B, ISG20L2, MRPS12, SPTAN1, RBM34, PPHLN1, ATXN2, URB2, PSMC1, SNW1, XRN1, HNRNPA0, SRSF12, SAMD4B, RPF2, FNDC3A, ZFP36, POLDIP3, BST2, PPIB, YTHDF1, MBNL2, PABPC4L, NCBP1, CEBPZ, SNU13, DROSHA, GIGYF2, RPP30, SUGP2, REPIN1, UBE2N, HUWE1, CNOT4, RC3H2, NOVA2, TMA16, APOB, IPO5, DDX55, RPS21, TRMT6, POP7, CCDC86, EXOSC2, PUM3, DDX23, PRRC2A, HSP90AA1, CANX, CHTOP, EIF4ENIF1, ZFP36L2, YARS2, NUCLEOLIN, NIFK, CRNKL1, LARP4, RPS9, PEF1, DHX15, PRMT1, CHCHD1, RPS3, ELAC2, CNN3, NOP14, ZC3H15, EIF2S2, UBAP2, ANKRD17, RPUSD3, LTA4H, PTCD3, NOP2, UCHL5, METAP2, ZNF106, PCBP1, RBM4, CASC3, MKI67, TSNAX, EIF4G3, FAM120A, FASN, BRIX1, ATP5F1A, LRPPRC, NGDN, SARS2, LRRC47, F11R, RALY, RPL11, FXR1, TMPO, EIF3A, NUP42, DZIP3, RPS14, TRMT1, TRUB2, JUN, HNRNPU, EIF3J, RBMX2, KTN1, CDC5L, RALYL, DUS3L, CALR, ENO1, DHX57, IFI16, DNAJC2, PSPC1, FKBP3, EXOSC6, TRMT2A, NOL11, EEF2, RPS16, PRKRA, PRPF38B, CACTIN, RBM26, KRI1, SNRPD1, PRPF31, NONO, HNRNPA2B1, MRPL10, SRSF4, MRPL22, HSPE1, EIF1AX, RPS24, UPF1, TACO1, FASTKD3, DDX54, RPS12, CDK11A, HNRNPL, DDX43, RPS28, PUF60, DDX39A, PPP1CC, LGALS1, PUS7, YTHDF2, UTP11, NCBP2, LSM2, DHX30, RPL36A, CPNE3, PATZ1, DCN, TCERG1, GRSF1, NFX1, TENT5A, SF3B1, ZC3H10, HNRNPC, VIRMA, NOL6, MRPS24, CHD3, ADAR, FEN1, HNRNPCL1, C1orf35, TOP1, BAG4, RPS13, MTCL1, BZW2, ESRP2, USP10, NIP7, PCDHGA9, PHF6, U2AF2, PPAN, TXN, MRPS15, NSUN2, KPNB1, GCN1, ESF1, UBTF, PNO1, NPM3, GFM1, UBC, SELENOH, SYNE1, HNRNPH3, DCAF13, DDX49, NCBP3, RPN1, FADS2, SEC61B, TSR1, WDR43, NOLC1, CISD2, SRSF10, PCSK9, GTPBP4, PDIA4, NVL, MRPL27, HARS2, CRKL, RAVER1, FTSJ3, TBL3, DNM1, EMG1, DDX5, CSTF2T, EIF4E2, PKM, RBM25, CAND1, SLTM, ZC3H18, MARF1, TENT4B, RPL35A, PNISR, YARS1, RACK1, LARP7, GNL3, RPL13A, EIF3C, USP36, HDAC2, SUB1, LSM3, CYCS, ZC3H4, KHDRBS3, EIF4H, PRKAR2A, CCT3, LARP1, HNRNPH1, UTP20, MRPL2, U2SURP, TUT7, SND1, APOBEC3C, RBMS3, SUCLG1, RPS18, XPO5, LUC7L3, KRT18, METTL16, CDC42EP4, SUPT16H, RBM47, BUD23, RAN, FN1, FAM32A, LIN28B, TRMT10C, PCBP4, KRR1, GOLGB1, RPS6, DDX24, SPTBN5, ASS1, C2orf15, TPD52L2, IBA57, NELFE, TLN1, GPATCH8, GTF2E2, ELAVL1, FAM50A, TRUB1, SCAF8, MDH2, RPS19BP1, RPL19, PDIA3, CCT4, CCT6A, GRB2, RPL18A, RPS27, SECISBP2, RBM28, HSD17B10, CFAP20, YBX2, ANP32A, AKAP1, MEX3C, PURB, SRP54, ZC3H7B, ERH, IMP3, PRKDC, CLNS1A, EBP, CDKN2A, RBM39, SFPQ, RBM33, ADD1, ISY1, DARS2, TSLIG3A, NAT10, RAVER2, GANAB, TOP2A, HNRNPAB, RBM10, NCOA5, CSTB, NOVA1, G3BP1, OASL, ARF1, SERBP1, ACTN4, FSCN1, PPIL4, NAF1, RBM3, MSI1, RAMAC, SNRNP200, SRP68, RPL27, LDHA, LYAR, RPL29, CKAP4, G3BP2, GTPBP1, ZCCHC7, TDRD3, FASTKD1, NOL7, MANF, CFAP65, FIP1L1, FARSA, RBM14, PPRC1, ADARB1, PTCD1, PRPF40A, EBNA1BP2, CCDC9B, MRPS31, UBFD1, SF3B2, GAR1, SUGP1, USO1, CSTF1, PAICS, SPATS2L, DDX47, ZC3H11A, PHF3, RRP7A, REXO4, RBM45, RPS15, RPP25, DYNC1LI1, C4BPA, NKRF, QKI, DYNC2H1, PSMD4, HNRNPK, PRPF6, FMR1, C1orf52, MTPAP, PCBP2, NHP2, RBM15, IDH1, YWHAZ, LSM14A, POP1, RADX, UPF3B, CCAR1, CHERP, YBX3, HERC5, LSM4, ANXA11, RBM7, LRP1, DSP, ZNF579, S100A4, RBM6, SRPK1, AARS1, DDX39B, ALG13, MAP3K20, PUM1, UTP3, RBM42, POLRMT, RTCB, MRPS10, UTP18, SART3, PIN4, RPGR, MRPL4, CHD2, PHF10, ATXN2L, SARS1, RPS23, STIP1, MTIF2, GEMIN5, C12orf43, R3HDM2, RPL23A, LARP1B, NUSAP1, PTCD2, ZNF768, TRMT1L, CCDC47, SAFB, CPEB3, MRPL37, NOP58, SCAF11, SECISBP2L, SRP72, UTP15, EFTUD2, GRWD1, MRPL40, GOLGA4, KHSRP, IREB2, RPL18, PRDX3, ZCCHC17, RPL8, HEATR1, DHX9, AKAP8L, HDLBP, CALD1, SNRPD3, LUC7L2, RRP9, NOC2L, CLK3, TUFM, DHX8, THUMPD1, KIF1C, PDAP1, EIF3B, MBNL1, RPL15, NUCKS1, MOV10, DDX46, PYM1, ACAA2, IMMT, HSPA5, PDCD11, RPL17, SNRPB, ELAVL2, SYNCRIP, TOP3B, TASOR, UNK, MRPL43, TUT4, RSL24D1, MTREX, ACO1, TBCA, RPL10, SMG1, ZNF622, TMEM214, H1-3, RPL35, RPS10, MEPCE, HABP4, SNIP1, LSM8, PARP12, FXR2, CNN2, RCC2, UBE2L3, ERAL1, H4C8, PAFAH1B3, TRAP1, H4C14, ZCCHC24, POLR2A, RPS8, PELP1, SSB, APOBEC3F, RPL22, FAM120C, PEBP1, GOT2, HSPD1, NOP56, TBL2, NME1, DDX6, PABPC4, RBM19, IFIT5, HOXB6, DBR1, YWHAE, GSPT1, WBP11, RPL14, PRDX1, PARN, NUDT16L1, PPIE, NGRN, GNL3L, RPS27L, ATP2A2, RPL27A, DHX38, SYF2, MAPRE1, CLTC, CELF2, RSL1D1, RDX, XIRP1, MGST1, MRPL9, HSPA1A, SNRPA, ABT1, SAMD4A, DUT, FARSB, MKRN2, C11orf68, SNRNP70, TNPO1, HLTF, ILF3, HSP90AB1, IGF2BP3, PRR3, CPSF4, RPS27A, DHX16, SF1, SUPT6H, A1CF, SNRPA1, RRP15, RBM38, STAU2, SRRM2, RRP1B, ARHGEF1, RPS3A, MTERF1, SUMO2, POU5F1, ZFR, CDC40, HNRNPR, FLNA, IFIT2, STAU1, HMGN2, ILF2, PEG10, PC, MRPS7, PPIG, ALKBH5, LSM1, SRSF9, CHLSN, SLC16A3, SLC25A11, NKAP, ANKHD1, DDX1, POLR2B, MRM3, UTP23, PLEC, TRIM25, OLA1, PABPC1, EEF1A1, FASTKD5, DDX42, ANXA7, NUDT21, MPHOSPH10, MRPS18C, MRPL39, CCAR2, STRBP, RPL17-C18orf32, TNRC6B, AGO2, WDR6, TSLIG3B, MKRN3, COL14A1, GPATCH4, TNS1, RBBP6, SMC1A, MAZ, NDUFV3, FASTKD4, SREK1, HMGN5, HELZ, TSFM, RPL37A, RBMXL1, MRPL15, BICC1, TCF20, DIAPH1, LARP4B, ZC3H13, THRAP3, LLPH, MAGOHB, RPL36, FCF1, ZNF346, RPUSD4, YTHDC1, SSR1, YLPM1, CPEB4, EIF3D, PTBP2, SRSF6, COA6, GDI2, KHDRBS1, AGO3, TPR, ANXA2, HSPB1, DDX18, MRPS9, GLRX3, RPL24, PURA, TRIM56, EDC4, AGO1, SAP18, HNRNPF, HMGB2, FUS, KNOP1, HMGB3, MRTO4, WDR33, P4HB, PNN, DDX41, BCLAF1, FRG1, UBE2O, CIRBP, H4C15, EIF1B, DDX31, SLIRP, TXNDC5, C14orf93, PKN2, WDR36, HNRNPM, BTF3, MRPL54, PCBP3, TES, PFN1, ETF1, DHX29, STRAP, DARS1, SNTB2, PABPC1L, SRSF11, DEK, R3HDM1, HADHB, DLD, CCDC124, GSPT2, SRSF7, GSTP1, TMED10, DIMT1, PES1, RPL5, CAST, RARS2, UTP4, ZCCHC8, HTATSF1, FUBP1, LBR, DDX21, NOM1, HEATR6, SRSF2, EIF4B, CMSS1, HNRNPA3, CSDE1, RRP12, CACYBP, EIF3H, S100A16, AFP, TRNAU1AP, SUMO1, SLBP, EIF2D, MRPL41, EIF4G2, DDX50, SEC61A1, EZR, DAP3, MRPL21, AKAP17A, SCAF4, MRPL20, HSP90B1, RNPS1, H1-0, ZC3H7A, ATP1A1, PRPF38A, SRP14, EIF4G1, SLC3A2, H1-2, PRPF3, SMNDC1, BMS1, GTF2F1, SUPV3L1, DNTTIP2, MYO18A, DMGDH, DDX19A, PUS1, RPL32, RBM5, MTHFSD, SURF6, NSRP1, MEX3A, RPS11, MCAT, KPNA2, CWC15, TFB2M, RPS15A, CTNNA1, MRPS23, ROCK2, FAU, PRP4K, RBM24, SPOUT1, HMGB1, RBMS2, SON, RBFOX2, DKC1, PPP1R10, EIF3G, FBRSL1, RBMS1, NMT1, RBM4B, FYTTD1, RPL13, IGF2BP1, RPUSD2, GRN, MARK2, SDAD1, MRPS28, TRA2B, TCP1, RBM12, DDX17, DAZAP1, ZCRB1, TARDBP, HELZ2, NPM1, PWP2, SCAMP2, NQO1, ALYREF, PTBP1, NTPCR, HNRNPLL, RP9, MEX3D, TFRC, DYNC1H1, PURG, ASCC3, RIMS1, ZYX, TIA1, RPL7L1, TEFM, RPS20, EIF2S1, ABCF1, SNRPC, HSPA9, TRMT10A, NOP53, TFB1M, CPSF6, CCDC59, EIF1, RPL26, MSI2, RBM22, NOP16, WDR3, MYEF2, XRCC6, NSUN5, CSNK1E, RNF10, HNRNPDL, RPS17, MRPL28, SCG3, VIL1, EIF4A3, TNRC6A, RBM12B, NAP1L1, CTTN, EWSR1, RBMX, FKBP4, ELAPOR1, CSE1L, EIF2AK2, MYBBP1A, CSRP1, RC3H1, NLRP11, PA2G4, MRPL32, SLC25A5, GGCT, ACIN1, TFAM, FSAF1, NOP9, ZC3H8, NXF1, NOL8, ZMAT3, U2AF1, SEC23IP, RPS26, TAGLN2, MRPL1, ZNF385A, ADK, ADARB2, SRSF1, MACF1, SRPRA, EIF4A2, EPB41L2, TECR, ZNFX1, CPEB2, FASTKD2, DDX51, SAFB2, FAM133B, LSM14B, PPIA, ATP5F1C, MCRIP2, HSPA1B, SPEN, MFAP1, ARL6IP4, SUPT5H, PGRMC1, SERPINH1, LSM6, MRPL14, XRN2, SRPK2, ATP5F1B, LRRC59, MEX3B, MYO5A, RPL28, H1-4, DUSP9, MRPS26, ZC3HAV1, FDPS, CPSF7, CFL1, CCDC9, SBDS, PTDSS1, RPL21, DUSP11, EIF5A, PATL1, YBX1, SNRPG, SARNP, ZC3H14, PABPN1
Column: ncomms10127-s3.xlsx-human_interactomes-Unnamed_11
Caption: Supplementary Data Set 2Human Interactomes

Paper: PMC4686815 (part 1 of 2)
